Paper: PMC12643940
Source: Rummagene, which extracts columns of genes from supplementary tables. Genes are given as human symbols even where the study used another organism, and not in the table's order.

Column: 43018_2025_1054_MOESM3_ESM.xlsx-Supplementary_Table_S2-Unnamed_9
Genes (250): ABCB1, ABCG2, ACE, ACKR3, ADAM10, ADGRG1, ALCAM, ALPL, ANPEP, APCDD1, ATP1B3, B3GAT1, BST2, BTLA, C5AR1, CCR1, CCR10, CCR2, CCR3, CCR4, CCR5, CCR6, CCR7, CCRL2, CD109, CD14, CD151, CD160, CD163, CD164, CD177, CD180, CD19, CD2, CD200, CD200R1, CD207, CD209, CD22, CD226, CD24, CD27, CD274, CD276, CD28, CD33, CD34, CD36, CD38, CD4, CD40, CD40LG, CD44, CD46, CD47, CD48, CD5, CD52, CD55, CD58, CD59, CD6, CD63, CD69, CD7, CD70, CD74, CD80, CD81, CD82, CD83, CD84, CD86, CD9, CD93, CD96, CD99, CDCP1, CDH1, CDH2, CDH5, CEACAM8, CLEC10A, CLEC12A, CLEC4A, CLEC4C, CLEC4D, CLEC7A, CLEC9A, CR1, CR2, CRLF2, CRTAM, CSF1R, CSF2RA, CSF2RB, CSF3R, CX3CR1, CXCL16, CXCR1, CXCR3, CXCR4, CXCR5, CXCR6, DLL1, DLL4, DPP4, EGFR, ENPP3, ENTPD1, ERBB2, F3, FAS, FASLG, FCAR, FCER2, FCGR1A, FCRL5, FGFR4, FLT3, FLT4, FOLH1, FPR3, FUT4, FZD4, GPR19, GPR83, HAVCR1, HAVCR2, HLA-E, ICAM1, ICAM2, ICAM3, ICOS, ICOSLG, IFNGR1, IFNLR1, IGF1R, IGLL1, IL10RA, IL15RA, IL17RA, IL18R1, IL1RAP, IL21R, IL2RB, IL2RG, IL3RA, IL4R, IL6R, IL6ST, IL7R, IL9R, INSR, ITGA1, ITGA2B, ITGA5, ITGA6, ITGAE, ITGAV, ITGB1, ITGB2, ITGB3, ITGB4, KDR, KIT, KLRB1, KLRD1, KLRF1, KLRG1, KLRK1, LAMP1, LAMP2, LILRA5, LY6G6D, LY9, MCAM, MERTK, MME, MRC1, MRGPRX2, MSC, MUC1, MUC13, NCR1, NCR2, NCR3, NECTIN1, NECTIN2, NGFR, NPC1, NRP1, NT5E, PDCD1, PECAM1, PGAP6, PLAUR, PTGDR2, PTPRC, PTPRJ, PVR, ROR1, SCARB1, SDC1, SELE, SELL, SELP, SELPLG, SEMA4D, SIGLEC1, SIGLEC5, SIGLEC7, SLAMF1, SLAMF6, SLAMF7, SLC44A1, SPN, SUSD2, TACSTD2, TFRC, THBD, THY1, TLR10, TLR2, TLR4, TM4SF20, TNFRSF10A, TNFRSF10B, TNFRSF10C, TNFRSF12A, TNFRSF13B, TNFRSF13C, TNFRSF14, TNFRSF17, TNFRSF18, TNFRSF1B, TNFRSF25, TNFRSF4, TNFRSF8, TNFRSF9, TNFSF11, TNFSF14, TNFSF4, TREM1, TREML2, TSPAN7, VCAM1, VPREB1, VTCN1, XCR1

Column: 43018_2025_1054_MOESM3_ESM.xlsx-Supplementary_Table_S3-Unnamed_1
Genes (13): CD177, CD19, CD244, CD34, CD38, CLEC7A, ICAM1, IL1RAP, IL3RA, PTPRC, SELE, SLAMF6, THY1

Column: 43018_2025_1054_MOESM4_ESM.xlsx-Fig_1b-CD54
Genes (10): CD93, CLEC7A, CLEC9A, IL1RAP, IL3RA, NCAM1, SLAMF6, TNFRSF10A, TNFSF4, TREML2

Column: 43018_2025_1054_MOESM4_ESM.xlsx-Fig_2d-Unnamed_0
Genes (32): APOB, ASXL1, ASXL2, BCOR, BCORL1, CEBPA, DNMT3A, EZH2, FHOD3, FLT3, IDH1, IDH2, JAK2, KIT, KRAS, NCOR1, NF1, NPM1, NRAS, PDS5B, PHF6, PTPN11, RAD21, RUNX1, SMC1A, SPTBN2, SRSF2, STAG2, TET2, TP53, TTN, WT1

Column: 43018_2025_1054_MOESM4_ESM.xlsx-Extended_Data_Fig_5f-Unnamed_0
Genes (104): A1BG, ADORA2A, ARL10, ATF7-NPFF, BGLAP, BIVM-ERCC5, BORCS8-MEF2B, C5AR1, C8orf44-SGK3, CCDC169-SOHLH2, CCL3L1, CDC42EP5, CDRT4, CEACAM4, CHURC1-FNTB, CLDN7, CLDND2, CLEC4A, CNFN, CORO7-PAM16, CORT, CT45A6, CT45A9, CUZD1, DDI2, DMGDH, DNAAF19, EFEMP2, EIF4EBP3, FAM220A, FAM47E-STBD1, FOXN1, FOXP2, FXYD1, GDF1, GET1-SH3BGR, GP9, GSTM1, GYPB, H2AB1, H2AB2, H2AB3, H2AC12, H2AC15, H2AC18, H2AC19, H2AC21, H2AC4, H2AC7, H2BC14, H3C1, H3C12, H3C13, H3C3, H3C4, H4C1, H4C11, H4C12, H4C13, H4C14, H4C15, H4C2, H4C3, H4C4, HS3ST3A1, IFI27, KCTD19, KRTDAP, LILRA4, MEIG1, MSANTD3-TMEFF1, MT1G, MYL4, NEDD8-MDP1, OXT, P3R3URF-PIK3R3, PCDHB3, PEDS1-UBE2V1, PLAAT4, PPIAL4A, PPIAL4D, PPP2R2C, PRH2, PSORS1C1, RNF103-CHMP3, SAG, SERF1A, SERHL2, SLC6A18, SNX31, SPIB, SULT1A4, TBC1D3K, TNFRSF6B, TPST1, TPTEP2-CSNK1E, TRIM6-TRIM34, TUBA8, TUBB2B, URGCP-MRPS24, VPREB3, XCL2, ZNF593OS, ZNF816-ZNF321P

Column: 43018_2025_1054_MOESM4_ESM.xlsx-Extended_Data_Fig_5f-Unnamed_1
Genes (102): A1BG, ADORA2A, ARL10, ATF7-NPFF, BGLAP, BIVM-ERCC5, C5AR1, C8orf44-SGK3, CCDC169-SOHLH2, CCL3L3, CDC42EP5, CDRT4, CEACAM4, CHURC1-FNTB, CLDN7, CLDND2, CLEC4A, CNFN, CORO7-PAM16, CORT, CT45A6, CT45A9, CUZD1, DDI2, DMGDH, DNAAF19, EFEMP2, EIF4EBP3, FAM220A, FAM47E-STBD1, FOXN1, FOXP2, FXYD1, GDF1, GET1-SH3BGR, GP9, GSTM1, GYPB, H2AB1, H2AB2, H2AB3, H2AC12, H2AC15, H2AC18, H2AC19, H2AC21, H2AC4, H2AC7, H2BC14, H3C1, H3C12, H3C13, H3C3, H3C4, H4C1, H4C11, H4C12, H4C13, H4C14, H4C15, H4C2, H4C3, H4C4, HS3ST3A1, IFI27, KCTD19, KRTDAP, LILRA4, MEIG1, MT1G, MYL4, NEDD8-MDP1, OXT, P3R3URF-PIK3R3, PCDHB3, PEDS1-UBE2V1, PLAAT4, PPIAL4A, PPIAL4D, PPP2R2C, PRH2, PSORS1C1, RNF103-CHMP3, SAG, SERF1A, SERHL2, SLC6A18, SNX31, SPIB, SULT1A4, TBC1D3K, TNFRSF6B, TPST1, TPTEP2-CSNK1E, TRIM6-TRIM34, TUBA8, TUBB2B, URGCP-MRPS24, VPREB3, XCL2, ZNF593OS, ZNF816-ZNF321P
